Paper: PMC8360675
Source: Rummagene, which extracts columns of genes from supplementary tables. Genes are given as human symbols even where the study used another organism, and not in the table's order.

Column: fonc-11-700947.nxml--Type
Caption: that participate in the modulation of multiple tumorigenic pathways (92) (Figures 3, 4 and **Table 1**)  Summary of histone deacetylasesHDAC1HDAC2HDAC3HDAC8HDAC4HDAC5HDAC7HDAC9HDAC6HDAC10HDAC11SIRT1SIRT2SIRT3SIRT4SIRT5SIRT6SIRT7
Genes (18): HDAC1, HDAC10, HDAC11, HDAC2, HDAC3, HDAC4, HDAC5, HDAC6, HDAC7, HDAC8, HDAC9, SIRT1, SIRT2, SIRT3, SIRT4, SIRT5, SIRT6, SIRT7
